Source: Rummagene, which extracts columns of genes from supplementary tables. Genes are given as human symbols even where the study used another organism, and not in the table's order.

Genes (9): ADRA1A ADRA2A ADRA2B ADRA2C ADRB1 ADRB2 ADRB3 GRK4 GRK5
Column: v1.xml-Table_1-Genename

Paper: PMC3110683
